Paper: PMC3190645
Gene lists read by software from the paper's tables and supplementary files (Rummagene). Names were converted to human gene symbols, whatever the organism studied; row order is not kept.

Column: v1.xml-Table_2-Unnamed_9
Genes (13): BAG6, HLA-C, HLA-DOA, HLA-DPB1, HLA-DQA1, HLA-DQA2, HLA-DQB1, HLA-DQB2, HLA-DRA, NOTCH4, PSORS1C1, TAP2, TSBP1
